Paper: PMC10244467
Gene lists read by software from the paper's tables and supplementary files (Rummagene). Names were converted to human gene symbols, whatever the organism studied; row order is not kept.

Column: PHY2-11-e15701-s001.xlsx-Table_S16_Cytoskeleton_and_ECM-Table_S16_Whole_M_soleus_TMT-MS_Top_UPregulated_muscle_fiber_structure_cytoskeleton_and_ECM_proteins
Caption: M. plantaris despite considering an even less stringent cut‐off (p unadjusted < 0.05) (Tables **S9–S11**)  Tables S9–S16  Click here for additional data file
Genes (44): ABLIM1 ABR ACTA1 ACTG2 ANKRD1 ANXA1 CAPZA1 CAPZA2 CAPZB CORO1A CORO6 DHX9 DYNLRB1 EPB41L3 GSN IQGAP2 LCP1 LIMCH1 LMOD2 LMOD3 MYH7 MYL4 MYL6B MYL9 MYO1B NRAP PDLIM4 SYNPO2L TMOD1 TMOD4 TNNC1 TNNC2 TNNI1 TNNI2 TNNT1 TNNT2 TPM1 TPM3 TUBB6 UCHL1 VIM WTIP XIRP1 XIRP2

Column: PHY2-11-e15701-s001.xlsx-Table_S16_Cytoskeleton_and_ECM-Unnamed_6
Caption: M. plantaris despite considering an even less stringent cut‐off (p unadjusted < 0.05) (Tables **S9–S11**)  Tables S9–S16  Click here for additional data file
Genes (22): AGRN COL1A1 COL1A2 COL3A1 COL5A2 DPT ELN EMILIN2 FBLN2 FBLN5 FBN1 FN1 HMCN2 ITGA5 ITGA9 LOXL1 LTBP4 POSTN STX3 TGFBI TGM2 VCAN
